Paper: PMC4726092 (part 9 of 13)
Gene lists read by software from the paper's tables and supplementary files (Rummagene). Names were converted to human gene symbols, whatever the organism studied; row order is not kept.

Column: srep19429-s4.xls-ldl-go-Unnamed_93
Caption: Supplementary dataset 3
Genes (35): FREM3, KCNE4, KCNA10, ADRB1, GRIN3B, SLC5A1, AQP1, CTNS, VDAC2, KCNMB4, DRC4, KCNC2, CNP, LIN7A, RAPSN, ACTN3, TGFB2, YWHAH, CHRM4, HERC2, GRIK3, MARCO, LPA, MAP2K7, RASA3, ADORA1, TRPC7, RHOC, APOA5, PDLIM5, CCR7, DRD4, SLC24A1, PHKG1, CNIH2

Column: srep19429-s4.xls-ldl-go-Unnamed_94
Caption: Supplementary dataset 3
Genes (36): SCN9A, APLP1, HTR2B, CACNB3, KCNA10, MAP1B, OXTR, PRKAR1B, KNDC1, CNIH2, ADRA1A, GDNF, PPP3R1, EGR2, RHOBTB3, EGR1, P2RY1, PRKAA2, GPR12, SLC5A12, KCNJ3, SEMA4D, COL3A1, GJB2, KCNG4, TLN1, NKX2-1, LRP6, GAS6, APOD, SEMA3A, KCNS2, SRMS, CHRM3, KCNG2, GRM3

Column: srep19429-s4.xls-ldl-go-Unnamed_95
Caption: Supplementary dataset 3
Genes (36): TNFRSF12A, TIE1, KCNJ10, SCN3B, CRH, NPY2R, KCNT1, PROM1, RIMS1, ATAD1, GJA4, RALGPS1, LUM, DRD2, HCN4, LRRC7, SLC8A2, MTNR1A, BAMBI, TAX1BP3, DLG4, GRIK4, ABCA5, MGST1, EPB41, SPNS2, KCNS1, MTMR2, KCNN1, SPARC, SLC39A14, RGL3, PSEN1, TGFB2, CATSPER2, CHRNA2

Column: srep19429-s4.xls-ldl-go-Unnamed_96
Caption: Supplementary dataset 3
Genes (32): ASIC5, NGF, USP46, TBX5, KCNJ11, KCNQ2, APOLD1, GNB1, OBSCN, CALHM1, BCL2, SCN2B, COL5A3, CCK, ZNF24, CAMK4, GRIK3, LRP6, CNIH2, MYLK2, COL10A1, STRN, KCNG4, ITGA3, TXK, ITGA2B, DLG4, HDC, CACNG6, MON2, KCNN4, KNDC1

Column: srep19429-s4.xls-ldl-go-Unnamed_97
Caption: Supplementary dataset 3
Genes (34): CCM2, KCNG1, P2RX1, KCNH6, GIPC1, DRD3, RGS14, RAB3IP, COL11A1, P2RX4, TANC1, AAAS, CRH, KCNH4, DLGAP3, RAP1GAP, MAP1B, LAMC1, SCNN1A, OTOL1, CCL26, EIF2AK3, PDGFRL, CACNB3, HNF1A, KCNT1, SEMA4C, EP300, KCNJ10, SLC8A2, EZR, MSR1, DMGDH, DLG4

Column: srep19429-s4.xls-ldl-go-Unnamed_98
Caption: Supplementary dataset 3
Genes (33): IL18, EPHA4, HCRT, APOA5, TAC1, CNN3, ATP2A1, BCL2, SRGAP2, GNB3, KCNJ18, RASA3, KCNQ2, SNCG, HCN1, AMIGO1, DRD4, MET, COL14A1, ILK, KCNH1, SERGEF, HTRA2, TRAF2, PDE2A, KCNS3, SLC11A2, HOMER1, KCNF1, CDH24, KIF13B, MTHFR, PITPNA

Column: srep19429-s4.xls-ldl-go-Unnamed_99
Caption: Supplementary dataset 3
Genes (34): CAMK4, KCNC3, TBCE, PLTP, KATNB1, CDH15, ITGB4, EMID1, NUMBL, TTN, KCNJ18, CLSTN3, NOS3, BCAN, P2RX3, BNIP3, TRPV1, RBP4, TTC8, OPRPN, CACNB1, CACNG8, KCNH4, KCNJ15, PLXNB2, GRIK5, KCNMB4, COMT, ARHGEF17, ATAD1, IFNLR1, CATSPER4, RAB3A, LRP2

Column: srep19429-s4.xls-ldl-go-Unnamed_100
Caption: Supplementary dataset 3
Genes (31): PLEKHA7, ADORA1, HDAC7, MYO9B, SNCA, CEP97, KCNJ9, FXYD4, DDAH2, CD8B, RAB14, SCYL1, CACNA1G, YWHAH, CRHBP, PDLIM5, KCNIP2, EPHA4, TMEM37, RGL1, MAPK8IP2, DENND5A, KCNH1, PPARG, APOH, CDK5, OXTR, FKBP1B, ITGA6, GRIN3A, GABRB2

Column: srep19429-s4.xls-ldl-go-Unnamed_101
Caption: Supplementary dataset 3
Genes (34): GRIN3A, KCNN4, ADRB2, CAMK2N1, CACNA1B, NECTIN1, RASGRP1, KCND2, ADRB1, KCNJ9, SESTD1, ANXA6, GRIA2, MMP13, KCNJ8, SHANK1, FGFRL1, DCHS1, ATAD1, PLXNB2, GDNF, MYO9B, KCNA10, DRD3, CACNB1, RAP1B, CHN1, TRPM8, ADORA2A, CADM3, SCN1B, NTF3, NGF, GPHN

Column: srep19429-s4.xls-ldl-go-Unnamed_102
Caption: Supplementary dataset 3
Genes (34): FCN3, CDK5R1, PANX1, GABRB1, YWHAZ, KCNS2, GM2A, TMEM38A, KCNH2, CDH2, PCDHGC3, KCNH3, ADRA1A, APOM, RIMS1, LIF, RHOC, EGR1, CAV1, DOCK5, CYTH3, PDPN, ADRB2, FERMT2, TRPM4, ADRB3, CXCL12, AQP1, CACNA1G, USP46, CSF1R, CXADR, MYO7A, GRIA1

Column: srep19429-s4.xls-ldl-go-Unnamed_103
Caption: Supplementary dataset 3
Genes (34): SLC19A1, EPCAM, SCN1B, PCDHGC4, FARP2, ATG7, KCNJ10, UCN, AQP1, PICALM, NUMBL, SEMA4D, GRIN2C, ITGB8, AJUBA, STX12, MERTK, TRPC3, CACNG8, CHAT, THBS2, SCN4B, PIN1, SCRIB, SCP2, RRAD, TGFB1I1, NGF, MET, KCNJ2, SNAP25, KIF3B, CRH, HES5

Column: srep19429-s4.xls-ldl-go-Unnamed_104
Caption: Supplementary dataset 3
Genes (33): CHRNB1, BCR, ITGA3, KCNJ3, GIPC1, MAP1B, CSTB, JAK2, TRIOBP, OXTR, LAMA4, KCNJ13, TPH2, KCNG1, STARD5, SOD2, TJP1, CUL3, BMP7, LPA, MINK1, LIN7B, SNCG, RYR1, WNT11, ACHE, MYO1C, TAMALIN, SLC39A2, FYN, KCNH2, TPCN1, ADORA1

Column: srep19429-s4.xls-ldl-go-Unnamed_105
Caption: Supplementary dataset 3
Genes (34): DRD1, MAP6, PIP5K1C, SYDE2, NIPBL, GABRA5, RASGEF1B, CRIPT, SELENOP, MAP1B, SLCO2B1, CHRNE, KCNJ10, CHN1, DLG4, DRD4, PJA2, BCAN, CADM3, COL4A1, JAK1, TRPV2, KCNE1, FLNC, RIMS1, KCNMB4, KCNJ4, PFN1, SLC8A3, HCN4, ADAM10, HCN1, ABCG4, PRKAA2

Column: srep19429-s4.xls-ldl-go-Unnamed_106
Caption: Supplementary dataset 3
Genes (34): TRPC7, DSTYK, AAAS, HOXB8, KCNMB4, SLC1A6, CD84, GABRB3, TTN, TRPC4, CAPRIN1, KCNE3, KCNJ18, CDH1, ALS2CL, ADORA1, PALS1, PPARA, KCNK18, LIN7C, CACNA2D2, STRN, GOPC, TOLLIP, SPNS2, TEK, DIS3, IDO1, CNR2, ANG, PRKAR2B, INPP5J, DNMBP, KCNJ11

Column: srep19429-s4.xls-ldl-go-Unnamed_107
Caption: Supplementary dataset 3
Genes (33): TAC1, DSC1, KIF13B, CPLX4, KCNH6, OBSCN, LIN7A, LRFN1, PLK2, CDH3, USP6, RALBP1, NTF3, DRD5, LCK, ABRA, DLG4, GAS6, COL25A1, CSF1R, KCNA2, KCNJ10, PSAP, CACNG1, KCNE2, KCNJ9, OXTR, NAGLU, GJD2, APOLD1, CDH2, NOS1, GABRB2

Column: srep19429-s4.xls-ldl-go-Unnamed_108
Caption: Supplementary dataset 3
Genes (34): CD38, ITGA3, DLG4, GRHL3, CDC42EP5, DLGAP3, HNF1A, FYN, FXN, GABRB1, GRIN3B, STK25, THNSL2, PRKCG, PSEN1, ACTN3, CLDN23, SCN4A, FKBP4, CLSTN1, PSD2, ASIC1, PICK1, KCNF1, TNC, KCNV1, CHRM3, ATAD1, COMT, SLC5A8, ADRA1A, KCND2, MYO1G, LBP

Column: srep19429-s4.xls-ldl-go-Unnamed_109
Caption: Supplementary dataset 3
Genes (34): FGD6, MYL7, HES5, USP46, TAGAP, NUMBL, CDK5, OSBPL2, CACNG6, KCNJ15, IZUMO1R, CTSB, LRRC7, MDK, CAMK2A, COL6A2, TLN1, CNR2, SFRP1, EPHA4, KCNE1, APOA5, LAMC2, ESPN, WNT9B, TLR2, HTR2B, DRD3, CDH3, KCNA3, KCNH3, FXYD3, FXYD2, PEAK1

Column: srep19429-s4.xls-ldl-go-Unnamed_110
Caption: Supplementary dataset 3
Genes (33): EPHA4, CHAT, PTPRF, COL6A5, PITX3, TRAF5, TWF2, KCNJ15, ARFIP2, PDPK1, SHMT2, KCTD8, KCNA4, KCNJ3, CATSPER2, FGFR3, RBP4, GABRA6, SI, ATP8B3, NMU, SCN3A, KRAS, ADORA2A, STRN, ANO8, CNIH2, PRX, GJA4, KCNJ10, SHANK1, ALS2CL, HERC1

Column: srep19429-s4.xls-ldl-go-Unnamed_111
Caption: Supplementary dataset 3
Genes (32): TANC1, MAP1B, GABRA5, DSG3, ATP2A1, ATP1A2, HCN4, CLN6, GNA11, RGL3, CDK5, CRB1, NOS1, KCNJ8, SCN7A, RAMP2, RALBP1, ACHE, SLC27A2, EMILIN1, KCNA7, NF2, GM2A, SNCG, EPHB3, FGD3, PLXNB2, MMUT, APOH, HTRA2, PSEN1, SSH3

Column: srep19429-s4.xls-ldl-go-Unnamed_112
Caption: Supplementary dataset 3
Genes (33): APBA1, GRIN3A, DST, CCL21, CDK5R1, SGSM3, UCN, MTMR6, KCNN4, DRD1, ATP5IF1, CAV1, HCN3, TRPV1, CSF1R, SHANK1, PLIN2, KCNJ11, DLG4, SMC3, GCGR, DDR2, BCAN, P2RX3, CD4, DUOX1, GCLC, LIF, KCNE2, FOSL1, FXYD4, PCDH8, ASIC3

Column: srep19429-s4.xls-ldl-go-Unnamed_113
Caption: Supplementary dataset 3
Genes (33): MSR1, TPCN2, SYDE1, GABRA1, CD9, KCNE1, DBNL, HOMER1, RIC8B, RAB3A, FGFR1, GABRR2, DRD1, STRN, SERPINA5, ADORA1, CNR2, TACR1, MET, KCNJ8, CHRNA2, RGS4, TMEM37, APOM, KCNA5, BBS4, SCN4A, PRKAB2, KCNH6, DPYSL3, P2RX3, ARHGEF16, CELSR1

Column: srep19429-s4.xls-ldl-go-Unnamed_114
Caption: Supplementary dataset 3
Genes (33): DRD5, FBLN1, CLDN19, KCNF1, CPLX4, DNMBP, CAMK2A, ATAD1, KCNN1, MYH10, ATP4A, YES1, GABRG1, KCNIP3, HTR1F, CELSR1, FOXJ1, CHRNB1, PKD1, FIG4, QKI, ACVR1C, KCNE1, ATP11B, FYN, CLCN7, CYP4A11, CLDN1, NTF3, NKX2-1, STX4, ITGB4, CACNA1B

Column: srep19429-s4.xls-ldl-go-Unnamed_115
Caption: Supplementary dataset 3
Genes (33): TMEM38A, TYMS, KCNE4, CAPRIN2, TRH, SLC17A7, COLQ, TESK1, KCNN4, HNF4A, CD38, DDR1, MET, FBXO45, OSBPL7, PJA2, KCNJ13, FGD2, ACHE, SCP2, SLC30A2, CEACAM1, ADRB2, GABRB3, CDC20, HCN2, OMG, ABCB11, CCL3, RALGDS, GABRB2, FGD6, GAS6

Column: srep19429-s4.xls-ldl-go-Unnamed_116
Caption: Supplementary dataset 3
Genes (31): GBF1, CHRNE, RET, LAMC1, CHRNB1, ADRA1A, RPS6KB1, SPHK1, SCN3A, CHN1, SLC39A1, NXT1, HVCN1, PALMD, DRD3, GNAT3, PRKAR2B, GPHN, CNTNAP1, GSS, ARV1, GNAI1, DBH, SNAP25, ACVR1C, KCNG2, BCL6, GABRR1, EMILIN2, SEMA7A, GM2A

Column: srep19429-s4.xls-ldl-go-Unnamed_117
Caption: Supplementary dataset 3
Genes (29): SHANK1, TTYH2, CACNG6, CRB3, STARD5, GABRB1, SCN2B, FGD3, PARK7, HES5, SLC39A13, INSRR, HTR1D, COL6A6, MTTP, KCNJ13, SLC30A5, PCDHB16, KCNC3, CAPRIN1, GABRA4, PLK2, LZTS1, ILK, KCNS1, DBH, RGS1, NMU, EIF2B4

Column: srep19429-s4.xls-ldl-go-Unnamed_118
Caption: Supplementary dataset 3
Genes (31): ATP1A2, MYH10, P2RX1, KCNJ4, SLC12A3, ITGB4, INPPL1, CHAT, VPS4A, KCNK7, STARD6, CNGB1, GRK2, CACNB3, SFRP1, ABCG4, ARHGEF25, KCNJ15, PICALM, PANX1, PCDHB7, KRT5, LAMB1, CHUK, ACHE, EGR1, GABRG2, DOCK5, PRKCG, ADRA2A, NTRK1

Column: srep19429-s4.xls-ldl-go-Unnamed_119
Caption: Supplementary dataset 3
Genes (29): FFAR1, KCNJ4, CDH2, SRF, SCN2B, NOS1, MAP1B, ITK, MDK, IGFBP2, KCNE3, STRN, GHRL, SLC30A3, ACVR1B, ADORA1, KCNJ8, HDAC7, EPHB3, SLC46A1, NOS3, SKIL, PDE1B, KCND2, SFTPA1, SCN7A, INF2, COLEC11, PPARA

Column: srep19429-s4.xls-ldl-go-Unnamed_120
Caption: Supplementary dataset 3
Genes (31): CADM3, DUOX2, EFEMP1, CACNG8, PJA2, CHRNA2, CCL19, TJP1, ALS2CL, DLG4, KCNG2, GABRA5, PPT1, SNCAIP, TPCN1, ACHE, P2RX1, BICDL1, CACNB3, CAPRIN2, P2RX3, VMP1, ITGB5, STK25, PSAP, PCTP, CACNA1B, APOBR, KRAS, KCNA2, NR4A2

Column: srep19429-s4.xls-ldl-go-Unnamed_121
Caption: Supplementary dataset 3
Genes (31): ACVR1, GRIA2, LMTK3, TWF2, RAB3A, KCNV1, AKAP5, PSEN1, MYO7A, APC, NLGN2, LIPG, CNR2, FGD6, ADORA2A, BEST3, SNAP25, TIMP3, ERRFI1, KCNS3, PPP3CB, SHARPIN, SNAI1, FERMT2, LBP, EIF2B4, ADRA2C, GABRB3, TPCN1, DIAPH1, TAC1

Column: srep19429-s4.xls-ldl-go-Unnamed_122
Caption: Supplementary dataset 3
Genes (31): DRD1, SSH3, ANXA2, PCDHB11, LIM2, CAMK2A, TRPV2, APOF, ADRB1, RASGRP4, APOC1, PPT1, KCNA3, CLIC6, CDK5, AJUBA, GRIN2C, NEK10, TRPM4, CPLX4, CHRM4, KCNE4, VWA1, DLG4, KCNJ13, GALR3, OSBPL2, OSM, CATSPERB, EDN1, GPR65

Column: srep19429-s4.xls-ldl-go-Unnamed_123
Caption: Supplementary dataset 3
Genes (32): GEM, ARFGEF2, KCNS1, ZACN, CD38, SERPINA5, RANBP2, CDK5R1, ARHGEF16, CXCL12, TRADD, SHANK1, ATP1B3, CX3CL1, COL8A2, APOA4, ZNRF2, SLC8A3, CAV1, CACNA2D2, FAT2, STAT5A, OXT, SNCA, CLK4, TACR1, CACNA1B, CTNNA1, CDC20, KCNC3, TJP1, KCNJ4

Column: srep19429-s4.xls-ldl-go-Unnamed_124
Caption: Supplementary dataset 3
Genes (32): STK24, GNAI1, CBFA2T2, CDH26, ADORA2A, P2RY1, ASPM, P2RX2, NET1, UMOD, DRD3, CACNG8, KCNIP2, CLN3, PAFAH1B1, DRD5, COL4A3, EPHA1, ACE, TAOK2, ATP8B3, AKAP1, FLNC, RANBP1, PMAIP1, CACNG1, FGD3, NDUFAB1, ADRB3, DLGAP3, KCNA4, GABRR2

Column: srep19429-s4.xls-ldl-go-Unnamed_125
Caption: Supplementary dataset 3
Genes (32): KRT14, WDR33, FGD2, SNAP25, KCNA10, NISCH, KCNA7, CHRNB1, KCNC3, SLC17A7, CHRNA1, SLC11A2, CLSTN1, DIABLO, TESK1, CDC42, SLC8A3, SLC30A4, EPHA4, NTSR2, APOE, LZTS1, KCNE3, NMU, SLC27A2, DRD1, MET, PCDHB12, ARHGEF25, FZD4, SYTL1, TPH1

Column: srep19429-s4.xls-ldl-go-Unnamed_126
Caption: Supplementary dataset 3
Genes (31): SRF, NDEL1, STMN2, HOXD9, EGR1, IL6R, SCN2B, KCNA2, KCTD8, PARD6A, PLOD1, GRIN3B, XIRP1, RPS6KB1, ACHE, FXN, CYTH4, LTK, FBXO45, AKR1C1, CHRNB2, KCNS2, ADRB2, PLIN2, CLDN17, PALS1, MTMR6, CHRNA1, MYO3A, ATP1A2, CDK5

Column: srep19429-s4.xls-ldl-go-Unnamed_127
Caption: Supplementary dataset 3
Genes (32): CACNB3, GABRA6, ADRA1B, GRIK5, RANBP10, FGR, AP2A1, MYH14, NOS1, HTR3E, DBH, ILK, PCDHB6, CHRM4, KCNA5, SLC27A6, CDH3, TAT, PRKAB2, DGUOK, AMFR, UCN, MARK2, MTMR2, ACHE, HTR2B, LIMS1, RASIP1, KCNV1, CDH2, TIMP2, SCN4B

Column: srep19429-s4.xls-ldl-go-Unnamed_128
Caption: Supplementary dataset 3
Genes (31): SNCAIP, CD151, CLCNKA, ATP1A2, OMG, PTGIR, GOT2, GRIN3A, P2RX3, TRPV1, BCL9L, CACNB3, ABHD6, COLEC12, LZTS1, CLDN23, MYH6, KCNIP3, KCNN4, NPTN, PAFAH1B1, CHRNE, CATSPER2, GLRA1, KCNA3, AGRN, ATP11B, CD3D, UCHL1, MST1R, CHRNB2

Column: srep19429-s4.xls-ldl-go-Unnamed_129
Caption: Supplementary dataset 3
Genes (28): RGS2, KCNA4, MARVELD3, RANBP9, ADRB2, TAC1, SLC6A1, SPN, PDE1B, ARHGEF16, MYLK2, FZD4, NAPB, HCN2, OSBPL7, KCNG1, PJA2, EPHB3, KCNS3, SCNN1D, GJA1, SEMA7A, SCNN1G, PLEKHG6, PIK3CB, GLRA1, ERBB2, LGI4

Column: srep19429-s4.xls-ldl-go-Unnamed_130
Caption: Supplementary dataset 3
Genes (28): TSC1, GJD3, RGS14, APOC2, CACNG1, CATSPER4, CALB1, PRKAA2, NET1, CLIC6, PPT1, LAMC1, PTPRF, EPHA10, ARV1, EDN1, RAB3A, RGS16, ADRA2B, GABRR2, CDHR5, PLK2, GRIN3B, LAMC2, RTKN, CDC20, FAIM2, IL6

Column: srep19429-s4.xls-ldl-go-Unnamed_131
Caption: Supplementary dataset 3
Genes (27): PCDH18, TYRO3, GGA3, HCN1, PPP3CB, NR2E1, CAMK2A, KCNA7, P2RY6, RAMP2, CHRNB1, ARHGAP35, PPFIA3, PARD6B, SRGAP2, KCNC3, FGD2, PDPK1, INPP5E, SOD1, P4HA3, B4GALNT1, SNCA, LTC4S, PDE1B, ABI2, CHRM4

Column: srep19429-s4.xls-ldl-go-Unnamed_132
Caption: Supplementary dataset 3
Genes (28): PCDH12, CLDN20, FOXA2, TTYH3, ILK, LDLRAP1, PTK2, MET, RASGEF1A, SNAI2, EPHA1, GRIN3B, GALR3, P2RY1, FBXO2, REM1, GIT1, LY96, CHST10, UPK1A, CLCN6, PPP2CA, SNCA, CDC20, ADORA2A, KCNA5, MTTP, KRAS

Column: srep19429-s4.xls-ldl-go-Unnamed_133
Caption: Supplementary dataset 3
Genes (29): PKN2, HCN2, ACY3, BSX, CDK5, RALGPS2, CELSR3, CSF2RB, ARHGEF12, FOXA1, SLC17A3, SKIL, CRP, OXT, MYH7, NR2E1, PCDH8, CAMSAP3, KCNIP2, NISCH, RAPGEF6, STARD6, CHRNE, MAN2B1, PPP1R9B, GNAI1, LAMB4, MELK, SLC27A5

Column: srep19429-s4.xls-ldl-go-Unnamed_134
Caption: Supplementary dataset 3
Genes (27): ITGB4, CLCN1, RASD2, IRS1, HTR2B, STARD4, STC1, NCDN, PCDH20, CLN3, RTN4R, SFTPA1, RAMP2, PAFAH1B1, SPHK2, CDK5, STRA6, CACNG8, CLDN15, LGALS1, TRAF3, KCNC3, SHANK1, GABRA6, TRPV1, RCBTB2, KCNA10

Column: srep19429-s4.xls-ldl-go-Unnamed_135
Caption: Supplementary dataset 3
Genes (25): PPP3CB, P2RX1, TLR9, PCDHB5, APOBR, KCNS2, PSEN1, EPHB4, UCN, PNLIP, WDR44, NTF4, EGR1, ARF6, ARHGEF10L, SH2D3A, KCNJ18, IL12RB1, NLGN2, SNAP25, ADRA1B, MAPK8IP2, CXCR4, PARD6A, MMP2

Column: srep19429-s4.xls-ldl-go-Unnamed_136
Caption: Supplementary dataset 3
Genes (27): DST, GJC3, NMUR2, MAP3K9, GRIA2, CHRNB2, CRK, TNFAIP1, KCNJ9, LIPG, NOS1, ADAM2, MAG, ANO7, TRAF6, PCDHB1, TRPV1, CAMK2A, SMOC1, VANGL2, ABHD6, RHOA, PLEKHG6, DRD1, SRF, CAPRIN2, SLC9A1

Column: srep19429-s4.xls-ldl-go-Unnamed_137
Caption: Supplementary dataset 3
Genes (27): SNCAIP, UGT8, KLK8, WNT5A, PCDHB2, YWHAZ, GABRA1, APOF, CD9, SLC29A1, ARHGEF12, ITPKA, KCNN1, NMS, TJP3, TACR1, PLA2G5, C1QL2, ARRB1, AMFR, MATK, STRN, CLIC1, CDK5, BIRC2, DICER1, BICD2

Column: srep19429-s4.xls-ldl-go-Unnamed_138
Caption: Supplementary dataset 3
Genes (27): RIPK1, CALB1, CXCL12, PCDHB3, CLDN22, NAPB, SCN4B, FRK, MT3, CLDN19, TAC1, PCTP, DICER1, MUC20, KCTD12, RAPGEF2, KCND2, AEBP1, SERPINA5, CDC42EP2, SNCAIP, PAFAH1B1, GRIN2C, GLRA1, MMP9, ERBB2, DCN

Column: srep19429-s4.xls-ldl-go-Unnamed_139
Caption: Supplementary dataset 3
Genes (27): ENG, KCNH3, ACE, GABRG1, LCAT, MAP2K2, TESK1, ENKUR, FEZF2, EDN1, ARHGAP29, CD81, PICK1, STK24, DENND1C, EPB41L5, BTG2, SLC6A1, CHRNA2, COL12A1, PLK2, DRD5, LIN7B, CTNNB1, KCND2, CDHR4, RGPD8

Column: srep19429-s4.xls-ldl-go-Unnamed_140
Caption: Supplementary dataset 3
Genes (25): MYLK2, SNCA, CHRNA2, TGFB3, ADIPOQ, COL6A1, MAPK8IP2, LZTS1, APOC1, DVL1, TWF1, BAX, SLC17A3, KCNJ3, PCDHB4, AVP, ARHGEF39, ERBB2, RASGRP2, TLX2, APOE, RGS14, KCNN4, CRIPT, PPFIA3

Column: srep19429-s4.xls-ldl-go-Unnamed_141
Caption: Supplementary dataset 3
Genes (25): GNB2, AKR1C1, CLCNKA, ESAM, GALR2, NDUFAF4, ADORA2A, PCP2, COL6A3, KRAS, ADRA2A, SLC12A2, HDLBP, SRI, CANX, HCN4, CNTNAP1, PRKCZ, CSK, TRMT1L, FXN, NDEL1, STMN3, ABI2, SRGAP2

Column: srep19429-s4.xls-ldl-go-Unnamed_142
Caption: Supplementary dataset 3
Genes (24): KCNG1, ERCC2, CDK5, LIN7C, KCNJ11, PLK4, CHST10, ERBB2, SLC27A6, ARRB2, MMRN2, PTK2, SNTB2, MARK2, TGFB3, NPNT, APOA4, NLGN2, NR2E1, NISCH, SLC12A1, RGL2, NTF4, CRB3

Column: srep19429-s4.xls-ldl-go-Unnamed_143
Caption: Supplementary dataset 3
Genes (22): BDNF, PPP3CB, ARHGEF10L, MAN2B1, LRFN1, PALS1, NAALADL1, CD8A, SHANK1, CAMKV, DYRK3, EPHB3, SEMA4F, CDK5, GOT2, NCDN, C1QTNF9B, KCNH6, F2RL1, CATSPER4, KRT5, RAP2A

Column: srep19429-s4.xls-ldl-go-Unnamed_144
Caption: Supplementary dataset 3
Genes (22): FZD4, KCNF1, STRA6, KCNJ11, APOE, SCNN1A, ITPKC, CLCN1, RYK, GABRR1, SERPINH1, AKAP1, SRF, PSEN1, RAPGEF2, UCN, CHRNB2, PALM, PTPRF, DENND1B, PLXNB1, CACNG8

Column: srep19429-s4.xls-ldl-go-Unnamed_145
Caption: Supplementary dataset 3
Genes (23): VMP1, PLA2G10, PSEN1, CLCN3, DRD1, OXT, ABHD6, DYNLT1, APOC2, EIF2B1, S100B, SLC22A12, LOX, NR2E1, FKBP1B, MARCKS, CLSTN1, ITGA7, GABRA4, BAZ1B, ADRA1B, PAFAH1B1, DDN

Column: srep19429-s4.xls-ldl-go-Unnamed_146
Caption: Supplementary dataset 3
Genes (21): OPHN1, MREG, APC, P2RY2, PLEKHG4, ADAM2, NPY5R, TACR1, GAS6, DICER1, FBXO45, GRIA2, SLC25A20, FZD9, CLIC1, FGF9, DRD1, MYO1B, SFRP2, PRR7, ARHGEF39

Column: srep19429-s4.xls-ldl-go-Unnamed_147
Caption: Supplementary dataset 3
Genes (21): RANBP10, SESTD1, HSPD1, HVCN1, GRIK5, LIM2, PLA2G4F, ARHGEF19, KLK8, SEMA4F, VWC2, NAPB, LDLRAP1, SRF, UBR4, PPP1R1B, LZTS1, GABRG2, MMP9, FGFR1, TACR1

Column: srep19429-s4.xls-ldl-go-Unnamed_148
Caption: Supplementary dataset 3
Genes (21): DRD5, NEUROD2, IKBKB, ARHGEF40, KCND2, TTL, PHKG2, CALB1, GRK2, COL7A1, TBXA2R, PLK2, SLC27A5, LZTS1, APOE, BCL2L1, TOMM40, SLC25A17, CACNG8, CTNNA1, RTN4R

Column: srep19429-s4.xls-ldl-go-Unnamed_149
Caption: Supplementary dataset 3
Genes (20): GRIA2, VAMP2, GLTP, CCL24, ADIPOQ, PJA2, STARD4, CATSPERG, CYP4F2, PPFIA3, VDAC3, PXK, BTG2, PLEKHG4, PSEN1, SLC17A7, TAOK2, SDCBP, LAMC2, KLK8

Column: srep19429-s4.xls-ldl-go-Unnamed_150
Caption: Supplementary dataset 3
Genes (19): SPTAN1, SLC29A1, MAPK8IP2, SFTPA2, PTH1R, ARHGEF19, ADIPOQ, PRKCZ, CACNG6, DIXDC1, GRIN2C, KRAS, FAIM2, SPNS1, MAG, ARHGEF18, KRT14, PNLIP, SLC6A1

Column: srep19429-s4.xls-ldl-go-Unnamed_151
Caption: Supplementary dataset 3
Genes (20): CLDN17, MYLK2, EIF2B5, NAB1, KCNJ15, PHKB, LIN7B, GALR2, IL6, SEMA3F, GRM2, LRP10, NMUR2, GRIN2C, WNT5A, NR2E1, CTHRC1, CCL11, AQP1, KCNJ3

Column: srep19429-s4.xls-ldl-go-Unnamed_152
Caption: Supplementary dataset 3
Genes (19): PARK7, RGS14, CAMK2G, TNFAIP1, ULK1, ARHGEF40, ADIPOQ, CHRM4, PLA2G5, LIMS1, NLGN2, CEL, KCNJ11, SSPN, NTF4, ATP6V1A, PLXNB1, NCDN, MT3

Column: srep19429-s4.xls-ldl-go-Unnamed_153
Caption: Supplementary dataset 3
Genes (18): IRS1, KCNJ8, P2RY1, PTK2, MTMR2, PCTP, BDNF, NPTN, TLX2, COLEC10, CDC42EP2, FGFR1, CNN1, PPP3CB, CD151, ZACN, KCNF1, ARHGEF18

Column: srep19429-s4.xls-ldl-go-Unnamed_154
Caption: Supplementary dataset 3
Genes (19): PCDH8, CHRNA1, TMEM37, GABRA6, LCAT, STXBP5, NDUFS1, NDEL1, SLC26A9, CTH, RAPGEF2, ARHGEF5, PTPA, GJA1, PMCH, FOXA2, CHRNB2, FNIP1, PSEN1

Column: srep19429-s4.xls-ldl-go-Unnamed_155
Caption: Supplementary dataset 3
Genes (19): APOC1, OXT, MAPT, LIN7C, HOXA1, CACNA1B, GJD3, CACNG6, SNTA1, PRKCZ, DRD1, CD3E, GABRA6, RAPGEF6, P2RY2, RET, AGRN, ARHGEF1, PLAT

Column: srep19429-s4.xls-ldl-go-Unnamed_156
Caption: Supplementary dataset 3
Genes (18): TACR1, PLXNB1, MTMR2, COL5A2, PARD6B, SNAP25, HDLBP, NPY5R, ADAM17, AGT, EDF1, CHRNA1, RGL4, NTRK1, S100B, DNAJA3, TSC1, OPHN1

Column: srep19429-s4.xls-ldl-go-Unnamed_157
Caption: Supplementary dataset 3
Genes (18): CLDN20, ARHGEF5, APOA4, SNTA1, MARCKSL1, PLXNA1, GABRA6, SRF, TRPM5, SYNGR1, ARHGAP27, FZD9, MMP9, NLGN2, TRPV2, FZD3, SFTPA1, LTK

Column: srep19429-s4.xls-ldl-go-Unnamed_158
Caption: Supplementary dataset 3
Genes (16): CD9, PPP1R1B, APOE, PKN2, CALB1, NRGN, MAL2, ISLR2, RAP2A, ARHGEF1, RELL2, DRD5, TRPV1, CHRNB2, ABCC9, KCNJ13

Column: srep19429-s4.xls-ldl-go-Unnamed_159
Caption: Supplementary dataset 3
Genes (16): CLCN3, ATP2A1, GABRA1, DST, BMP2, NEUROD2, PLLP, EIF2B2, ADIPOQ, DBN1, PXK, CLDN15, KCNJ4, HTR3E, APOE, IFNL1

Column: srep19429-s4.xls-ldl-go-Unnamed_160
Caption: Supplementary dataset 3
Genes (15): PAFAH1B1, PEBP1, PLA2G10, SLC6A1, MFAP4, KCTD12, PSEN1, IL10, TGFBR1, CNTNAP1, RHOA, CACNG8, GLRA1, PARD6A, KCNJ8

Column: srep19429-s4.xls-ldl-go-Unnamed_161
Caption: Supplementary dataset 3
Genes (15): GRIN3B, SLC25A20, RHOA, LRRTM2, TPCN1, MIP, ALB, CLN3, UBE2V2, CATSPERD, GABRG1, PRKCZ, SSH2, MAPK8IP2, MYLK2

Column: srep19429-s4.xls-ldl-go-Unnamed_162
Caption: Supplementary dataset 3
Genes (13): LRFN1, STXBP1, CNTF, IL6, CNTNAP1, SEMA4F, PRKAB2, ITGA10, RGS14, GIMAP5, UGT8, PLA2G4F, KCNE3

Column: srep19429-s4.xls-ldl-go-Unnamed_163
Caption: Supplementary dataset 3
Genes (14): CACNA1B, GNAI2, TWIST1, CD79A, STX4, SLC25A17, GRIN3B, COL9A2, CLDN22, NPTN, NLGN2, KCNA2, SRGAP2, GABRA1

Column: srep19429-s4.xls-ldl-go-Unnamed_164
Caption: Supplementary dataset 3
Genes (13): PMP22, KCNV1, CTNNB1, PPM1A, BAK1, ERBB2, PPP3CB, GLTP, BARHL2, C1QL4, PMCH, YWHAG, STXBP2

Column: srep19429-s4.xls-ldl-go-Unnamed_165
Caption: Supplementary dataset 3
Genes (12): IFNG, ERBB2, BDNF, CST3, PLAT, CACNA2D2, SEMA4F, AKT1, CACNA1B, RAPGEF2, MUC17, SPNS1

Column: srep19429-s4.xls-ldl-go-Unnamed_166
Caption: Supplementary dataset 3
Genes (12): AGT, SNAP25, LRP10, OXT, IFNG, CA4, C1QTNF9, NPTN, TTL, KCNA3, NHERF2, CHRNB2

Column: srep19429-s4.xls-ldl-go-Unnamed_167
Caption: Supplementary dataset 3
Genes (12): IL6R, NPY5R, NDNF, GABRR1, LAMC3, SYNGR1, CEL, ACTR3, CHRNB2, KCNA4, MAL, GABRG1

Column: srep19429-s4.xls-ldl-go-Unnamed_168
Caption: Supplementary dataset 3
Genes (10): KCNJ13, PMP22, GABRA4, SLC6A20, SRF, KLK8, NAPA, C1QTNF8, PAX8, CACNG1

Column: srep19429-s4.xls-ldl-go-Unnamed_169
Caption: Supplementary dataset 3
Genes (11): RYK, S100B, HDAC2, APOE, CALB1, POU3F1, GABRR1, CYBA, PRR7, LAMB2, KCNA7

Column: srep19429-s4.xls-ldl-go-Unnamed_170
Caption: Supplementary dataset 3
Genes (10): GABRG2, GABRA4, PATE4, CD9, LGI4, PXK, KCNA5, CTNNB1, MARCO, DBN1

Column: srep19429-s4.xls-ldl-go-Unnamed_171
Caption: Supplementary dataset 3
Genes (11): SLC6A1, ARHGEF1, CACNG8, NKX6-2, GABRG2, ANXA2, KCNIP3, ABCC2, AVIL, BHLHE40, PEBP1

Column: srep19429-s4.xls-ldl-go-Unnamed_172
Caption: Supplementary dataset 3
Genes (10): HCN2, KCNJ4, GRIA2, SLC23A1, CCL2, DIXDC1, MYLK2, SOD1, TFF3, MAPK8IP2

Column: srep19429-s4.xls-ldl-go-Unnamed_173
Caption: Supplementary dataset 3
Genes (10): GRIN2C, MAPK8IP2, SEMA3F, CACNG8, LCT, EFEMP2, CPLX3, RGS14, CLIC3, STXBP1

Column: srep19429-s4.xls-ldl-go-Unnamed_174
Caption: Supplementary dataset 3
Genes (10): BEST2, OPHN1, LIN7B, GNAI2, ATP4A, ULK1, CATSPER2, CCDC80, NPTN, AFG3L2

Column: srep19429-s4.xls-ldl-go-Unnamed_175
Caption: Supplementary dataset 3
Genes (9): PTK2, STXBP5, CRB3, ARRB2, YWHAG, PMCH, SSPN, FOXA2, NPNT

Column: srep19429-s4.xls-ldl-go-Unnamed_176
Caption: Supplementary dataset 3
Genes (9): NEUROD2, COL3A1, BDNF, PIAS3, PLAT, KCNA2, GAD2, STXBP3, MAPT

Column: srep19429-s4.xls-ldl-go-Unnamed_177
Caption: Supplementary dataset 3
Genes (8): OTOA, BEST2, IFNG, KCNV1, PLXNB1, MFAP2, ZACN, AGT

Column: srep19429-s4.xls-ldl-go-Unnamed_178
Caption: Supplementary dataset 3
Genes (8): SYNGR1, LUM, KCNA3, TRPV2, GRIN2C, CHRNB2, ERBB2, CHRNA1

Column: srep19429-s4.xls-ldl-go-Unnamed_179
Caption: Supplementary dataset 3
Genes (8): KCNA4, ENTPD2, CNTF, KLK8, GLRA1, ISLR2, LIN7C, NHERF2

Column: srep19429-s4.xls-ldl-go-Unnamed_180
Caption: Supplementary dataset 3
Genes (8): NAPA, COL10A1, FEZ1, F2RL2, CHRNA1, UGT8, DNAJA3, CALB1

Column: srep19429-s4.xls-ldl-go-Unnamed_181
Caption: Supplementary dataset 3
Genes (8): RHOA, MAL, SNTA1, AVP, CACNG1, DBN1, OTOL1, CHRNA1

Column: srep19429-s4.xls-ldl-go-Unnamed_182
Caption: Supplementary dataset 3
Genes (7): PEBP1, MFAP1, CHRNB2, S100B, EIF2B5, SSH2, AQP2

Column: srep19429-s4.xls-ldl-go-Unnamed_183
Caption: Supplementary dataset 3
Genes (8): HTR3E, MAPK8IP2, CHRNB2, AQP5, DAG1, CNTF, PATE4, BEST4

Column: srep19429-s4.xls-ldl-go-Unnamed_184
Caption: Supplementary dataset 3
Genes (6): BARHL2, CALCA, SLC46A1, KCNA7, CTNNB1, GLRA1

Column: srep19429-s4.xls-ldl-go-Unnamed_185
Caption: Supplementary dataset 3
Genes (7): STXBP1, LRRTM2, GLRA1, CHRNB2, BHLHE40, SLC22A11, HCN2

Column: srep19429-s4.xls-ldl-go-Unnamed_186
Caption: Supplementary dataset 3
Genes (7): DAG1, GNAI2, KATNA1, CCL2, KCNA5, LRFN1, SLC4A7

Column: srep19429-s4.xls-ldl-go-Unnamed_187
Caption: Supplementary dataset 3
Genes (7): EIF2B2, YWHAG, PROM2, HCN2, GRIN3B, CPLX3, ACTR3

Column: srep19429-s4.xls-ldl-go-Unnamed_188
Caption: Supplementary dataset 3
Genes (5): OPHN1, RYK, IL1A, CLIC3, PTK2

Column: srep19429-s4.xls-ldl-go-Unnamed_189
Caption: Supplementary dataset 3
Genes (5): ARRB2, CATSPER2, AQP8, BDNF, PALM

Column: srep19429-s4.xls-ldl-kegg-Unnamed_8
Caption: Supplementary dataset 3
Genes (11): MAP2K3, ADCY1, CTNNA3, ABL2, PPP1R12A, GRM1, NECTIN2, LRRC4C, CHRNA7, ABCG8, FN1

Column: srep19429-s4.xls-ldl-kegg-Unnamed_9
Caption: Supplementary dataset 3
Genes (11): ADCY5, ADCY1, NRXN1, ABCC1, SLIT2, GRM1, HLA-B, PRKCB, PPP1R12A, LAMA2, RELN

Column: srep19429-s4.xls-ldl-kegg-Unnamed_10
Caption: Supplementary dataset 3
Genes (15): ADCY5, SRGAP1, CDH4, PRKCB, NRG3, MYL11, THBS4, JUP, BID, ITPR2, ADCY1, LAMA2, PDE3A, CTNNA3, TAP1

Column: srep19429-s4.xls-ldl-kegg-Unnamed_11
Caption: Supplementary dataset 3
Genes (16): TNXB, KCNMA1, PRKCB, ITGA2, TAP2, DNM1L, ADCY5, MYH4, SOS1, ATP2A3, POLR2E, PLA2G4A, EPHA2, HLA-B, ITPR2, RELN

Column: srep19429-s4.xls-ldl-kegg-Unnamed_12
Caption: Supplementary dataset 3
Genes (16): MAPK3, TPM1, ABCA12, SSH1, THBS4, LAMA2, ITPR2, CAMK2B, KCNMA1, PRKCB, CASP8, FHIT, NRCAM, SEMA6D, CBLB, ITGB6

Column: srep19429-s4.xls-ldl-kegg-Unnamed_13
Caption: Supplementary dataset 3
Genes (20): ITPR2, LAMA2, EPHA6, PRKCB, ITGA2, RYR3, CAMK2B, GUCY1A2, NRG1, CRKL, SOS1, AMPD3, CACNB4, ABCD2, ITGAD, VCAN, GAST, ITGB6, TUBA3C, PLCE1

Column: srep19429-s4.xls-ldl-kegg-Unnamed_14
Caption: Supplementary dataset 3
Genes (19): GUCY1A2, GRIN2B, SLC26A7, CACNA1D, NT5C1A, ABCG1, ITGA2, CAMK2B, DOCK1, ITGB6, CBLB, P2RX5, HLA-G, PLA2G4A, CACNB4, SOS1, TNXB, ROBO2, GRID2

Column: srep19429-s4.xls-ldl-kegg-Unnamed_15
Caption: Supplementary dataset 3
Genes (17): COL11A2, CNTN1, MAPK3, TUBA3D, CACNA1D, KCNJ1, CD40, NME1, DES, ABCG5, ADCY7, ITPR2, PLA2G4A, KCNMB1, PIK3R3, CACNA1A, SOS1

Column: srep19429-s4.xls-ldl-kegg-Unnamed_16
Caption: Supplementary dataset 3
Genes (16): ABCG2, DCC, ADCY7, MAPK3, TIAM1, MYH13, GRIN2D, PRKG2, CD40, PRKCE, LAMB3, KCNK10, LAMA2, CRKL, CAMK2B, CTNNA2

Column: srep19429-s4.xls-ldl-kegg-Unnamed_17
Caption: Supplementary dataset 3
Genes (19): ABCC3, ROBO1, CALML6, CACNA2D3, ATP2B4, VDAC1, ITGA2, DES, CRKL, ADCY7, MYH8, MAPK3, CACNA1D, LPAR1, CBL, NCAM2, PIK3R3, PLA2G4E, VWF

Column: srep19429-s4.xls-ldl-kegg-Unnamed_18
Caption: Supplementary dataset 3
Genes (17): PXN, ITGB1, CST2, RYR3, GRM5, CNTN2, MAPK3, ADCY7, MYH2, ABLIM2, POLR2J, ABCA1, FGF12, KCNQ1, GUCY1A2, NCK1, TNNT2

Column: srep19429-s4.xls-ldl-kegg-Unnamed_19
Caption: Supplementary dataset 3
Genes (18): ARPC4, PDE4D, NRAS, ITGB6, CDH5, LHCGR, ITGA4, COL4A2, HLA-DQB1, CACNA1D, ABCB1, ADCY7, ERBB4, ADCY9, CRKL, NTNG1, PLA2G4E, CACNA2D3

Column: srep19429-s4.xls-ldl-kegg-Unnamed_20
Caption: Supplementary dataset 3
Genes (19): ABCC4, PRKCA, ITGB6, ITGAL, MAP3K4, SRGAP3, ITGB1, TNNC2, PRKG2, ADCY7, PPP3CA, CACNB2, ITGA4, NEGR1, POLR1A, CALML6, DOCK1, CBL, TGFB1

Column: srep19429-s4.xls-ldl-kegg-Unnamed_21
Caption: Supplementary dataset 3
Genes (17): MAPK1, DOCK1, ABCC8, RASA1, CACNA1A, ITGB1, ADCY9, SHC4, NRXN3, COL5A1, URAD, PLA2G4E, PIK3R3, ITGB2, ITGAV, PRKCA, ADCY2

Column: srep19429-s4.xls-ldl-kegg-Unnamed_22
Caption: Supplementary dataset 3
Genes (20): NCK1, CACNA1D, HRH2, ITGB3, NME4, EGFR, ITGA4, PGF, GNAI3, GRM5, HTN1, PTPRM, MAPK1, COL1A1, FGF14, ACTA2, SRC, CALML6, EIF4G3, ABCB5

Column: srep19429-s4.xls-ldl-kegg-Unnamed_23
Caption: Supplementary dataset 3
Genes (15): ADCY9, PRKCA, PIK3R3, POLR1D, SDC2, ARPC5L, ADCY2, GRIN2D, ITPR1, NRAS, NCAM1, CACNA2D1, SLIT1, ABCA6, CHRM1

Column: srep19429-s4.xls-ldl-kegg-Unnamed_24
Caption: Supplementary dataset 3
Genes (19): SRC, EPHB2, ITGB1, ITGAV, CAMK2D, EGFR, GUCY1A1, ITPR1, CALML6, ADCY7, PDE3B, HLA-DOA, ITGA8, ITGAX, ADCY2, FLT4, ABCC6, CAV3, GNAI3

Column: srep19429-s4.xls-ldl-kegg-Unnamed_25
Caption: Supplementary dataset 3
Genes (18): ABCB4, PRKCA, ITGAE, CHRM1, COL11A2, CACNA1S, SGCA, PLCB4, ITGAM, CACNB2, ITGB1, ADCY2, AK5, GUCY1A1, ITPR1, WASL, ITGB3, NRAS

Column: srep19429-s4.xls-ldl-kegg-Unnamed_26
Caption: Supplementary dataset 3
Genes (18): SRC, HLA-DQB1, ITGA8, CAMK2D, PXN, PLCB1, EGF, HLA-DQA1, PRKG1, ROCK1, GUCY1A2, TLN2, CFTR, ERBB4, RHOG, PLCB4, ITGAV, SGCA

Column: srep19429-s4.xls-ldl-kegg-Unnamed_27
Caption: Supplementary dataset 3
Genes (19): LAMB3, PKP2, ITGA4, RPS6KA2, EIF4G2, PLCB4, PRKCA, MAPK1, FGF5, ADORA2B, PIK3R5, P2RX7, ATP1B1, PGM1, DPYSL5, PLCB1, ITGB3, SPP1, ABCA4

Column: srep19429-s4.xls-ldl-kegg-Unnamed_28
Caption: Supplementary dataset 3
Genes (20): POLR2B, ABCC11, ITGAL, TCF7L2, CAMK2D, ATP2B4, HLA-DRB1, PLCB3, MAPK1, ARPC4, TNR, VWF, CACNA2D1, EPHA5, EGF, CBLC, ATP1B1, TRPV6, PRKCA, CRHR1

Column: srep19429-s4.xls-ldl-kegg-Unnamed_29
Caption: Supplementary dataset 3
Genes (19): ADCY9, ITGA8, PXN, ABCB9, ADCY7, PRKG1, PLCB3, ABL1, EFNA5, SELE, GRIN2A, MAPK1, ITPR1, RAC1, ITGA1, SOS2, PLCB1, DSG2, ITGB1

Column: srep19429-s4.xls-ldl-kegg-Unnamed_30
Caption: Supplementary dataset 3
Genes (19): ITGAM, PLCB3, ITGB1, PLCB1, ITPR1, NRAS, CALML6, GNAI3, ABCA2, PDE10A, MAP2K1, NRXN2, CACNA1S, COL4A4, ITGA5, CAMK2D, RAC1, PIK3R5, ITGA1
